Paper: PMC5811528
Gene lists read by software from the paper's tables and supplementary files (Rummagene). Names were converted to human gene symbols, whatever the organism studied; row order is not kept.

Column: 41598_2018_Article_21300.nxml--Gene_symbol
Caption: that the distribution of log2 ratios was similar in all the tested samples (Fig. **1**)  Biological information regarding the top 5 upregulated and downregulated circRNAsP2RX1SNAP47C16orf62RAD23BTUBA1CCDK7NONOPIP5K1AMYO10HMGN2
Genes (10): CDK7 HMGN2 MYO10 NONO P2RX1 PIP5K1A RAD23B SNAP47 TUBA1C VPS35L
